Paper: PMC11237029
Gene lists read by software from the paper's tables and supplementary files (Rummagene). Names were converted to human gene symbols, whatever the organism studied; row order is not kept.

Column: 41467_2024_49965_MOESM4_ESM.xlsx-Data_S2-gene_id; 41467_2024_49965_MOESM4_ESM.xlsx-Data_S2-symbol
Genes (95): ACVRL1 ADAMTS10 AHNAK2 ALS2CL AMIGO2 AP3B2 APOL1 ATP8B2 BMF C3 CCL5 CD109 CGA CLDN4 CNKSR1 COL5A1 CORO6 CPEB1 DDX60 DHX58 ELFN2 FBN1 FN1 FRMD3 GBP1 GCNT3 GDPD5 GJB3 GJB5 GLB1L2 GPRC5A GPRC5C GSN HEG1 HHIPL2 HIPK2 HK1 HLA-B IFI44 IFIT1 IFIT2 IFIT3 IL7R IRF1 ISG15 ITGA5 KCNJ12 KRT17 KRT80 LAMB3 LDAF1 LRP1 LYPD3 MAP1A MEIS3 MFAP5 MGLL MICB MMP13 MPP1 MUC13 MVP OASL OAT OSBP2 PLAAT4 PLAUR PLCG2 PLEKHG4 PLXNA2 PTK2B PTPRU RIGI SACK1A SACK1B SDR16C5 SECTM1 SERINC2 SFXN3 SPINK6 SPOCD1 SSC5D STEAP4 TNFAIP3 TNFRSF8 TNS4 TNXB TPBG TRIM29 TSPAN9 TXNIP UBASH3B VDR VTN ZNFX1

Column: 41467_2024_49965_MOESM4_ESM.xlsx-Data_S4-gene_id; 41467_2024_49965_MOESM4_ESM.xlsx-Data_S4-symbol
Genes (27): AKAP12 AKR1C2 BRIX1 C1D CAAP1 CACNA1D CCDC54 CLEC3A CLIP4 COBLL1 EGFLAM IGFBP3 LPL LRP1B MAGEB2 NPR3 NR2F1 PELI2 PI15 RPL23 RSL24D1 SLC22A3 SUB1 TC2N TOGARAM2 USH1C WWTR1
